Paper: PMC12407535
Source: Rummagene, which extracts columns of genes from supplementary tables. Genes are given as human symbols even where the study used another organism, and not in the table's order.

Column: NRR-21-1512.nxml-Table_2-Targets
Genes (7): TLR4, GIT1, TREM2, APOE, CD36, MSR1, CD47
